Gene lists read by software from the paper's tables and supplementary files (Rummagene). Names were converted to human gene symbols, whatever the organism studied; row order is not kept.

Genes (5): VDR, S1PR1, S1PR2, S1PR3, YWHAZ
Column: main.nxml--Gene
Caption: and specific primers (200 nM; Invitrogen) for S1PR1-3, VDR and the housekeeping gene, YWHAZ (**Table 1**)  Sequence of primer pairs used for qPCR analysis. S1PR1 was amplified using an annealing temperature of 57C; all other reactions utilised an annealing temperature of 60CS1PR1S1PR2S1PR3VDRYWHAZ

Paper: PMC5754325
